Paper: PMC10978867
Gene lists read by software from the paper's tables and supplementary files (Rummagene). Names were converted to human gene symbols, whatever the organism studied; row order is not kept.

Column: 41598_2024_Article_57052.nxml-Table_2-Radiality
Genes (20): EEF1A1, RPS27A, RPL23A, RPS2, MYC, RPS20, RPSA, RPLP0, RPS14, H3C13, RPS9, RPS3, RPS18, RPL11, RPL13A, RPS16, RPL23, RPL5, RPS5, H4C6

Column: 41598_2024_Article_57052.nxml-Table_2-MCC
Genes (20): RPL27, RPL13, RPS28, RPS24, RPL7A, RPS19, RPS3A, RPL34, RPS14, RPL21, RPL17, RPS2, RPL29, RPS15A, RPL35A, RPS10, RPS5, RPS9, RPL7, RPS17

Column: 41598_2024_Article_57052.nxml-Table_2-MNC
Genes (20): RPS16, RPS18, RPS20, RPL23A, RPL11, RPS3, RPL8, RPS14, RPL12, RPS5, RPL5, RPSA, RPS27A, H4C6, RPL23, RPLP0, RPL9, RPS2, RPL13A, RPS9

Column: 41598_2024_Article_57052.nxml-Table_2-Degree
Genes (20): RPSA, RPS3, RPL23A, MYC, RPL11, RPS18, RPL12, RPS20, RPLP0, RPL23, RPS2, RPL5, RPL13A, RPS9, RPS27A, RPS16, RPL8, RPS5, RPS14, RPL9

Column: 41598_2024_Article_57052.nxml-Table_2-EPC
Genes (20): RPS15A, RPL12, RPS9, RPS5, RPS14, RPS20, RPL8, RPL6, RPL9, RPS2, RPL23, RPL13A, RPL23A, RPS27A, RPL17, RPS3, RPS28, RPS16, RPL35, RPS15

Column: 41598_2024_Article_57052.nxml-Table_3-Radiality
Genes (20): IFITM1, ABHD16A, HLA-E, RPS18, TAP1, RPL36A, DDX39B, RPL17, ISG15, HLA-B, RPS7, HLA-DMB, TAPBP, PSMB9, HLA-DMA, RPS27, RPS25, HLA-F, RPL7A, H4C6

Column: 41598_2024_Article_57052.nxml-Table_3-MCC
Genes (20): RPS25, RPS18, HLA-DMA, RPL41, HLA-DRA, RPL7A, RPL36A, TAPBP, RPS27, HLA-B, GSPT1, HLA-DMB, HLA-E, HLA-DPB1, RPS7, RPL17, PSMB9, RPL7, HLA-F, ISG15

Column: 41598_2024_Article_57052.nxml-Table_3-MNC
Genes (20): RPS27, RPL41, RPS18, HLA-DMB, RPL7A, RPS25, RPL17, TAP1, HLA-DMA, RPS7, HLA-DRA, HLA-F, HLA-B, RPL7, PSMB9, GSPT1, RPL36A, HLA-E, HLA-DPB1, TAPBP

Column: 41598_2024_Article_57052.nxml-Table_3-Degree
Genes (20): PSMB9, RPL7A, GSPT1, HLA-DRA, RPL36A, HLA-E, HLA-DMB, HLA-B, ISG15, RPL41, RPL7, TAP1, HLA-DMA, TAPBP, RPS27, RPL17, HLA-F, RPS18, RPS7, RPS25

Column: 41598_2024_Article_57052.nxml-Table_3-EPC
Genes (20): RPS25, RPL41, RPS27, HLA-B, RPL17, ISG15, HLA-F, HLA-DRA, HLA-DMB, TAPBP, RPL7A, HLA-DPB1, RPL7, PSMB9, HLA-DMA, RPS7, RPL36A, HLA-E, RPS18, TAP1

Column: 41598_2024_57052_MOESM1_ESM.pdf-0-Unnamed_0
Genes (15): ABCA1, ATP2A2, CXCR6, CSF3R, ABI1, ACVR1B, CSF1, ATP2C1, ATP2B1, AHR, CD55, BTG2, CCRL2, AQP9, CLEC5A

Column: 41598_2024_57052_MOESM1_ESM.pdf-1-CYBB
Genes (42): RAF1, IL1B, KIF1B, IL10RA, SELL, KLF6, PROK2, MXD1, EIF2AK2, P2RY2, LDLR, NOD2, GNAI3, NFKB1, IRAK2, LYN, LPAR1, MET, IFNAR1, PTAFR, ROS1, LCP2, NAMPT, PDE4B, HIF1A, PSEN1, GPR132, PIK3R5, KCNA3, FPR1, MEFV, ITGA5, RASGRP1, PLAUR, RNF144B, KCNJ2, PTPRE, IRF1, IL7R, PTGER4, SEMA4D, IL1R1

Column: 41598_2024_57052_MOESM1_ESM.pdf-2-SERPINE1
Genes (12): TNFSF15, SLC7A1, SLC31A2, TLR1, TNFAIP6, SGMS2, SLC1A2, SLC11A2, TLR2, TNFSF10, SLC31A1, TNFRSF9

Column: 41598_2024_57052_MOESM1_ESM.pdf-4-GSEA_Results_Summary
Genes (21): CCNL1, EGR3, CEBPD, DUSP1, EIF1, G0S2, CD69, GADD45B, DUSP2, CXCL10, CDKN1A, EGR1, BTG2, FOSB, BCL2A1, DRAM1, CCL4, FOS, CEBPB, CXCL1, CCL2

Column: 41598_2024_57052_MOESM1_ESM.pdf-5-GCH1
Genes (28): ZFP36, TNIP2, YRDC, SAT1, IER2, KLF10, IFIH1, STAT5A, SOD2, TAP1, PTGS2, PPP1R15A, IFNGR2, KLF4, NINJ1, MCL1, NFKBIA, ID2, MYC, PER1, KLF9, TRIB1, KLF2, MAFF, IL12B, JUNB, TNIP1, IER5
